Paper: PMC10711121
Source: Rummagene, which extracts columns of genes from supplementary tables. Genes are given as human symbols even where the study used another organism, and not in the table's order.

Column: main.nxml--Gene
Caption: combines the scores of the genes to create a comprehensive list of significant genes. **Table 7**  Displays the top 10 significant genes aggregated using the RobustRankAggreg tool for the GDS3837 datasetE2F7MAD2L1C3RGS17GPT2CENPIZIC2CLDN12
Genes (8): ZIC2 RGS17 CLDN12 C3 CENPI E2F7 MAD2L1 GPT2
